Gene lists read by software from the paper's tables and supplementary files (Rummagene). Names were converted to human gene symbols, whatever the organism studied; row order is not kept.

Genes (397): PENK, BTBD19, KRT35, VNN1, XAF1, ITGA1, CCL26, SERPING1, PC, LBH, UNC80, C17orf67, BAALC, GLG1, OR4C6, LIF, PHOX2B, PLK1, ITGA2, TMEM144, OR9I1, MX2, PAPLN, OSBPL7, PSG5, PKDREJ, IFITM1, SAMD9, RIGI, URB1, LAMA5, FAM20A, MEIKIN, SKOR1, CCDC69, CPEB3, DOCK9, ACTG2, DOCK10, MMP3, OR1L8, ROPN1L, TRIM14, IFIT2, SH3PXD2A, CHL1, ERO1A, GAL3ST1, MEIG1, ACTMAP, ZC3H12A, SYTL2, PCSK7, BCL9L, BFSP2, TNS3, SOST, GIPC2, EVI2B, SLC10A4, ACE2, NKX3-1, FAM227A, HTR1F, HCK, PLXNA2, GBX2, MFAP5, RDH12, TLR3, CDH20, SLC7A11, IFI44L, CPT1A, NELL1, TMEM71, ATP7B, VAV3, CNBD2, AK4, ABRA, MBTPS2, SELPLG, ADGRA1, CMPK2, PIP, IFIH1, LYPD6B, RNF157, SLC35F2, HERC5, SCN5A, OR5M9, LCORL, NCAM1, GABRA6, COL4A2, CACNA1E, MN1, XKR4, SLC38A4, ARHGAP28, NPHS2, ADTRP, KCNG1, HEPACAM2, TFRC, SCN2A, IFI44, NECTIN3, SLCO6A1, PCDHA12, LRRC74B, HERC6, CST6, OASL, THAP9, TXLNB, SEC24A, OR6S1, BOD1, KIT, ANKRD29, DMAC2L, GLYAT, ITIH3, ITGA8, GUCY2F, EDDM3B, CTSF, FERMT1, LAMA4, C11orf71, SDK2, SPINK1, DPP4, ZRANB3, ABCA5, TBC1D21, FBLN7, ATOH1, NCKAP5, PPP2R3A, PTGS2, DEUP1, KRT6A, HOXA9, CPLX1, SPRR1B, PLSCR1, IFI6, DDX10, FSHR, CCDC83, SMCR8, RADX, ADH7, PCSK9, KRTAP1-5, GIP, NPHS1, SCG2, TRNP1, RSPO2, SPHK1, SH3RF1, PRR36, RBM11, PCDHB10, TERB1, SELP, ARR3, SYCN, ZFP69B, COPRS, SPATA16, ZC3H6, HCFC1R1, ZBP1, AGRN, RET, DIO2, TCF24, C11orf96, EAF2, KLHL11, PLEK2, OCM, SFRP1, TASL, INMT, TDRD6, CHST11, PPP1R3A, POU5F1B, MUCL1, GPX2, AKR1B10, SPINK4, CLEC14A, MASP1, CLEC4G, MMP10, GABRA4, SLC38A1, BOC, UNC93A, CADPS2, NR4A2, CXCL2, KRT222, ITPR2, FPR3, MFSD2A, MMP15, MYL1, ST8SIA1, OR1S2, ZCWPW1, CTSS, INSRR, CXCL12, MYBPC3, ZBTB16, OR6C74, WFDC1, PLXDC2, FGF7, NAF1, CDX2, OAS2, SOSTDC1, HSPG2, ZC3H11D, NLRP14, PI16, PARP14, CDH2, RSPO3, SLC30A8, SCGB3A2, EEPD1, TRIM54, TAS1R1, SLC4A10, TAAR9, STAT1, IFIT1, DDX60, SNCG, LRFN5, LCE2B, PARP9, IRF7, CORIN, HMGCLL1, QSOX2, ABLIM1, FARP2, BST2, OR8G1, KCNK13, CENPP, DIO3, APOL6, CHRNA1, HAPLN1, XRN2, GPN3, TAS2R16, LMOD2, ZNF83, CNN1, SLC23A3, DSC1, SP140, SEPTIN4, KCNQ5, GATA3, ELF4, ITGA7, SMIM43, DENND2A, OR4P4, R3HDML, SPX, LCE2D, IFNG, CD177, SESN1, ACSS1, FHIT, LRMDA, EPHB1, IFI35, PRR23B, TXK, FAM216B, OAS1, DNAI2, EFHC2, C3AR1, USP18, MECOM, MX1, DEFB136, PSMB9, AMY2B, FBXW12, KCNJ6, CACNB4, SLC3A2, IGSF6, ATXN7L1, SAMHD1, PURG, NMNAT2, CFAP96, TMPRSS4, TCERG1L, MS4A5, RARRES2, HOXD10, ERCC6L, PARP12, MED9, FLNB, LRRC14B, MAP1LC3C, ABI3BP, ABCA1, IFI30, BHLHA15, IFIT3, TRPC3, EDNRB, TTLL9, TMEM154, TMEM100, EBF4, METRNL, ZNF81, OAS3, HHIP, RBM15, ISG15, SPP1, BATF2, MAPK7, IHO1, FER1L6, PTGS1, RRAGD, CNTNAP3B, GRM8, PPP1R3G, GPR84, F2RL1, ABCA8, TCP11, CBLN2, MYH6, KLK10, PLAAT4, RBKS, F2RL3, SRD5A2, FAM184A, SYCP1, OLAH, RNF24, STXBP2, LEPR, CCND2, TMEM255A, NFKBIZ, PLPPR5, STING1, PCDHA2, TRPV1, SHOC1, KMO, IGFBP5, FMO1, TPD52L1, MRPL52, ROBO4, COL12A1, DENND1B, ATP1A2, CD22, MEGF6, HMGA2, KRT18, CLCA1, STMN2, SACK1C
Column: 41598_2018_37291_MOESM2_ESM.xlsx-HDDPCs_vs_hiTSC-D-Unnamed_5
Caption: Supplemental Dataset

Genes (417): PLXDC2, RDH12, CD177, KCNK13, PCSK9, LMOD2, TMEM100, R3HDML, GPR84, SLC10A4, TNS3, IRF7, SAMD9, PPP2R3A, OR8G1, LRFN5, FBXW12, BOC, GABRA4, MMP10, DDX10, BOD1, RNF157, OASL, WFDC1, SMIM43, NPBWR1, ITGA1, IFI44, TMPRSS4, PTGS2, LRMDA, PPP1R3G, NR4A2, PARP12, CXCR5, ERCC6L, RET, KRT34, PSG5, UNC80, TXK, XRN2, SERPING1, RARRES2, ATXN7L1, ITGA7, HEPACAM2, IHO1, PARP9, LYPD6B, FAM227A, SOST, FARP2, FGF7, LAMA4, NLRP14, CLEC14A, ATP7B, STXBP2, ABCA8, TDRD6, DEUP1, EEPD1, EPHB1, IFIT1, ACTMAP, GRM8, KIRREL2, FHIT, F2RL3, IFI35, TRIM14, IFI27, SNCG, TMEM154, MFSD2A, FAM20A, NPHS2, CDKL1, SPX, TBC1D21, CTSS, OR6S1, OR5M9, CPEB3, LBH, ACSS1, CCDC69, PRSS50, KCNJ6, GUCY2F, RRAGD, ACE2, BST2, SYCP1, FBLN7, OR6C74, CACNA1E, TASL, MFAP5, ITIH3, KCNG1, RSPO3, CFAP96, SPHK1, SHOC1, HTR1F, CD22, OAS2, STMN2, KCNQ5, SACK1C, NFKBIZ, FER1L6, DDX60, ZC3H11D, MYBPC3, DEFB136, CCDC83, PLPPR5, HLA-DRB1, HOXD10, IFIT2, TAGLN, ADGRA1, ARHGAP28, FAM216B, OR4C16, NELL1, PLSCR1, UNC93A, ADH7, OAS1, STING1, FPR3, SHB, SOSTDC1, SH3RF1, OR1S2, SDK2, RNF24, PKDREJ, SLC7A11, PKLR, MEIG1, PLXNA2, SLC3A2, MBTPS2, KRT31, KRT222, PLEK2, C4B, LCORL, POU5F1B, SESN1, C11orf96, MYL1, MASP1, ZFP69B, KIR3DL2, MS4A5, TAS1R1, PCDHA12, CHL1, FAM184A, ANKRD29, EDDM3B, ABRA, SPRR1B, RIGI, NKX3-1, TCP11, EAF2, SLC38A1, KRT18, GBX2, PIP, ZRANB3, CXCL12, SLC38A4, GIP, SLCO6A1, LRFN4, CNN1, CORIN, CCND2, TRIM54, MX2, STAT1, TAAR9, TTLL9, ABI3BP, CNBD2, PLAAT4, TRNP1, SFRP1, OR9I1, ROBO4, ZBTB18, PAPLN, PLG, ATP1A2, SCGB3A2, PPP1R3A, SLC35F2, METRNL, LRRC74B, ARR3, ST8SIA1, CADPS2, TBR1, KMO, MN1, EFHC2, DOCK9, IFITM1, C11orf71, SPINK1, SCN2A, MEIKIN, APOL6, DNAI2, ZNF83, TERB1, HHIP, LCE2D, CHST11, ADTRP, PSMB9, MMP3, TFRC, INSRR, AKR1B10, C17orf67, QSOX2, DENND2A, EVI2B, SKOR1, ZBP1, CTSF, DPP4, SP140, OCM, ITPR2, LDLRAD2, CCL5, LIF, TRPC3, SPATA16, DIO2, RBM11, SAMHD1, F2RL1, CCL26, TCERG1L, RADX, IFI44L, PURG, THAP9, DLGAP2, OR4C6, SEC24A, MUCL1, IFI30, ZCWPW1, OR1L8, PLK1, KLK10, ABCA5, ITGA2, BTBD19, ZC3H6, SYTL2, TMEM71, LEPR, IGSF6, IGFBP5, IFI6, FLNB, BFSP2, KHK, LCE2B, SMCR8, SELP, SELPLG, MOG, KIT, HCK, GLYAT, IFIH1, EBF4, KRT6A, ISG15, LRRC14B, CBLN2, C6orf15, GIPC2, RBM15, SCG2, SPINK4, TAS2R16, COPRS, SCN5A, TLR3, LAMA5, KLHL11, HCFC1R1, TPD52L1, SLC30A8, MMP15, SLC23A3, SYCN, GATA3, SPP1, PI16, ELF4, PRR23B, KRTAP1-5, OR4P4, DOCK10, DSC1, XAF1, RBKS, CHRNA1, MEGF6, HERC5, PHOSPHO2-KLHL23, CPT1A, XKR4, ZNF81, AGRN, ABLIM1, NAF1, BHLHA15, OAS3, USP18, IFIT3, PRR36, MAP1LC3C, OSBPL7, PCDHB10, LILRA6, GABRA6, CST6, VAV3, KRT35, CLCA1, URB1, PCDHA2, TMEM144, TCF24, MECOM, RNF39, HAPLN1, SRD5A2, AK4, OLAH, TXLNB, MX1, GLG1, CXCL2, CMPK2, IFNG, PHOX2B, PARP14, BATF2, SH3PXD2A, DEFB4A, ZBTB16, ZC3H12A, FMO1, ATOH1, NMNAT2, ABCA1, VNN1, DENND1B, NCKAP5, FERMT1, CDX2, CDH20, STRC, TRPV1, CPLX1, CACNB4, AMY2B, PTGS1, CCL23, ITGA8, ACTG2, FSHR, MAPK7, GPN3, ROPN1L, MYH6, CDH2, HMGCLL1, GPX2, MED9, PENK, DIO3, CLEC4G, GAL3ST1, COL12A1, LILRB3, INMT, ZNF546, HERC6, NCAM1, ERO1A, EDNRB, C3AR1, NECTIN3, MRPL52, TMEM255A, RSPO2, COL4A2
Column: 41598_2018_37291_MOESM2_ESM.xlsx-HDDPCs_vs_hiTSC-D-Unnamed_8
Caption: Supplemental Dataset

Genes (2064): GBP3, HSD17B7, SULF1, SFXN5, PTPRC, CCDC138, RAMP1, NCSTN, PTGES, HGF, VSIR, RARS1, NUAK1, AAAS, COPE, PRXL2A, TSC22D2, SELENOM, BOP1, TNC, CD83, DCT, CRABP2, MYLK, COL7A1, NIFK, TGFBI, HSPB2, OR6K2, FAM228A, EHHADH, CHML, CHST13, MGP, ZDHHC5, ANXA5, SEC14L3, HOXB8, HIVEP1, DIS3L2, TMEM154, FPR1, ENPEP, METAP1D, ITGA10, CLIC3, LGI1, TGFBR3, ST6GAL1, DIPK1A, MMP7, CD109, UGCG, FSD1, RHOJ, RABGGTA, GPR65, LMNB2, GANAB, AVPI1, PDILT, DNMT1, C12orf56, TM6SF1, PRELP, COL10A1, PTGS2, ISLR, SRSF2, CORO1A, STN1, ASB9, DKK3, INA, DARS2, ABCA6, RLF, COL18A1, ADD1, RBMXL2, NKIRAS2, C22orf31, POLR3E, DNAJB4, SP140, SYT1, LMAN2L, LOX, ADGRF1, TSHZ2, CIDEA, ITPKA, CHST2, HSPA1L, DLGAP5, KITLG, CPLANE1, JADE1, PCMTD1, SHC4, HSPA1A, PASK, DCTPP1, ZNF503, RAB5C, SKIL, GAB3, PRKG1, SH3BP4, CALCRL, TSPAN12, NMUR2, TRIM41, AXL, TMEM37, MCTP1, CACNA1A, NES, PDCD11, NUCB2, UBA1, ALCAM, BLID, AGMAT, SULT2A1, PPIH, KLF10, GPX1, CD68, DPYSL4, BPNT1, FSCN1, MIOS, OGFR, CEP126, DSEL, SLC18B1, BCL2L1, DAZAP1, SLC1A1, NLK, ZDHHC18, VEPH1, CAPNS2, PLA2G4C, CHTF18, MROH7, IFIT1, IL7R, SNRPA, PTTG1IP, CENPW, GADD45B, NADK, SLC8A1, LRRK2, SLC4A4, TAF6L, GRM2, KIF14, TMEM158, SLC25A13, COTL1, KMT2A, DEFB128, PIK3R3, SCN8A, E2F7, MRPL15, FLNB, TBX2, LXN, CH25H, LEP, AFAP1L1, CXXC5, INKA2, UBASH3B, NHS, FAM171B, FILIP1, C1orf198, PIANP, IRX3, PHLDB2, INO80E, NBEA, PLA2G4A, LIMK2, PPDPF, OGN, GCNT4, ADRB1, IL20RB, EML3, URB2, TRNP1, TBC1D4, XYLT2, DNHD1, NEIL1, INSC, TTI1, CSPG5, VEGFD, NOG, BMAL2, LOC124903372, MAP2K6, GCSH, TM4SF20, RDH11, KCNQ5, REV3L, AHNAK, RGS3, WDR31, SLIT2, GAS6, SERF2, SBF2, RGCC, INTU, RNF123, ENAH, FAM228B, WFDC1, FKBP1A, HTR1F, RBM3, ARHGAP25, CRLF1, FAM110A, MCM4, ACSL3, GADD45G, SLC16A9, NRN1, NME9, TAB1, POLD4, RHOBTB1, CYP26A1, KCNK6, CREBRF, SKA1, GBP2, RPL27A, ALDH1A1, FGFR4, HSD17B2, PSG8, EBF1, PPP6C, VAMP2, HS3ST4, ABHD11, PLPP4, NSMF, F10, LAMA4, SLC38A4, CRYBG1, YWHAE, PLXDC1, TBC1D16, TFAP2E, SWAP70, MPP2, HAGHL, JDP2, TSPEAR, HDGFL1, GATC, KRT6C, MCM10, SPRED1, COXFA4L3, LGSN, HSD17B12, QPCTL, MKNK2, GPX5, FARSB, PMAIP1, MYO1E, USP2, ZNF624, SLC5A11, RFC5, CIP2A, SLCO1A2, BAIAP2L2, MLLT3, LYAR, ANKRD30B, RYR3, FLG, GPR83, BEX1, DUSP1, RNF126, KCNMA1, TAGLN, MFSD12, ATP8B1, F3, INO80C, RTKN2, SMU1, CLSTN1, SLC40A1, TMEM131, CITED2, TEK, PTPRCAP, ADA, CHAC1, TRPV2, CAMKV, NOP16, GPR15, PFN1, EBF3, FHAD1, TIMP4, SPACDR, ZFPM2, IFI44, HMGA2, ACTG2, TLCD4, MARCHF4, CXCL12, LAMP2, PNPLA6, CASP2, PTPRQ, CHRDL1, P2RX6, NLRP1, BCORL1, MXI1, SEMA3D, SLA, LMCD1, PPL, TRIB3, CMTM2, FZD1, SERPINI1, RMDN2, ADCK1, YWHAG, MAN1C1, ERAL1, TMCC3, PLEC, CPEB3, WWC1, GYS1, SMIM43, LOC102723996, CD177, IL18, SLC38A2, CCPG1, PFAS, QRICH2, PTPN22, TTLL12, MRTO4, GATA6, SCAMP5, EBF4, ABCF2, MMP14, IL13RA2, NENF, ARHGAP22, PLEK2, SOCS5, HOPX, CBX7, PKM, ADCY3, TMEM47, CRYL1, CDH6, COL5A2, LOXL3, COPZ2, COPS7B, IGFBP5, GJB2, APOC3, GRK5, TUBA1C, KIAA1958, DHODH, LRP1B, KLHDC3, B3GALNT1, COL4A5, TRAF5, CPAMD8, PPIC, KCNE4, NPAS2, EHD4, HHIP, LBR, TIMP2, TLR2, FDFT1, ZDHHC8, MFAP3L, FMO4, CLCN2, PSG7, UCHL1, PDE4DIP, DSCC1, TEX10, ST3GAL4, GSTM1, SNAPC1, ZNF543, SDF2L1, SAMD9L, BDKRB1, RNF144B, ETV4, KRTAP1-5, CFAP95, FDPS, PLXNA3, SFRP2, MYO10, SGO2, TIPARP, SYNE1, BDKRB2, MMAB, IFI6, FAM110B, TLCD2, FGD4, PRSS35, CD63, SAMD10, RIMS1, MEF2C, CLUL1, RAB3B, DHTKD1, WDR74, OR4B1, MAPK11, RRP1B, GPR174, TMEM259, MAZ, SPATA2L, SLC22A7, RBM12B, ACAT2, CHST15, CILP, MT1B, PDP2, GLRX, PLXNA4, SCUBE3, PCSK7, SIRT6, GSC, KANSL1L, IL19, GPX2, AIM2, RECK, BST1, LRP5, PRSS23, GRB14, GPR160, S100A7A, EPHX4, AMD1, COLEC12, TUFT1, SREBF2, PRR11, CARMIL2, VASN, ADISSP, TRAK1, ORC2, MIER1, LARP1, ZC3H6, ABHD4, MFAP5, ELK1, ECE2, PABPC5, PKIA, TMEFF2, ERO1B, CCN5, OPA3, KIF2C, GCAT, FBXO32, MYBL2, EIF2B3, HCK, FRMD3, APOL6, LIN7A, MSX1, SLC38A11, RCL1, HERC6, GRIA3, ITIH5, MXRA8, SLC6A9, TMTC2, GXYLT2, GK3, HLX, ROM1, PSD4, PRDM6, RBM42, MTURN, HOXB2, FBXL16, GJB5, CHCHD7, UBQLNL, SPP1, RSL1D1, TTYH2, ANPEP, TRABD2B, HMGCS1, PAX2, AQP9, MRGPRX2, CARS2, OR13C3, ARID5B, EP400, STK32A, RPP40, MREG, OR6K6, FASN, FIGNL1, EFTUD2, BGN, TMEM39B, CEP350, COASY, DSG3, RGP1, ARNT2, TIPE3, HCFC2, CIITA, SFXN2, NUTM1, LURAP1L, DAB1, GPX4, ZNF449, SMYD3, HPCAL1, NCAM2, LMTK2, SOX6, ELK4, ATP6V0E2, LYPD6, FBLN2, LCN2, NPR1, SYT17, FIBCD1, VAMP5, ANO10, MMP17, STAP1, ENPP2, RHBDD2, OPCML, BPIFA1, MACIR, C1R, AMOT, MMP1, DOP1A, PTGER2, GAD1, CCDC187, DCHS2, TCF7L2, GLUL, IKBKG, PLD5, PSG1, RCOR1, IL1RAP, EGR1, NT5E, IZUMO1R, SYT4, GINS2, PSRC1, CSRP2, GNGT1, RFT1, MGME1, F13A1, SAAL1, CSE1L, GPR78, ETV1, MT1A, MXRA5, PXDC1, IGSF11, TDRD9, TMUB1, PXDNL, NEK2, AREL1, HMGN5, CRYGB, GJA1, CDHR2, SCIN, PRSS3, SLC17A3, HTR2A, RRS1, HHEX, ARPC4-TTLL3, CLEC11A, TMEM255A, TROAP, GABARAPL1, FLOT2, KIF21A, SH2D4A, HAUS7, FADS2, JAKMIP2, IGFBP6, PIGB, CCL2, SDC4, SNRPN, SAMTOR, MAST2, SPC25, KCND1, RAD23B, GK, CS, GNL1, POP5, PRMT3, ACTA2, NXNL2, STARD4, HSF1, SEPTIN11, LTBP3, DCAF15, ORC1, EREG, LIMD1, GRPR, BEND7, VGLL3, MT1HL1, PAICS, CCDC85A, TERF2, ID2, GABRA4, FOXQ1, FADS1, MSLN, AKR1C2, ARHGAP29, KARS1, GINS4, ACAN, GINS1, OR10K1, FGF4, CRIM1, DACH1, MAPKAPK3, TCAF2, GABRB3, STAT2, NPIPB5, SSTR3, GPR3, NUP205, SNCG, PTGER4, LIMCH1, SSR3, UBAP2L, JMY, PDE7B, COBLL1, LUM, JAM2, CACNB4, PRF1, PDE1C, FHIP2A, RBM38, CHRNA9, SLC25A15, CD6, SRRM1, RCN3, TMEM140, HINT2, THSD4, CMTM8, BHLHE40, MTX3, SOCS3, DAB2, SYTL2, CSTA, CYS1, STEAP1, ZNF331, H2AX, LRRC66, EFNB2, TGOLN2, POLD1, MBP, ITGA2, NKX3-1, TBC1D13, SLC35E4, QPRT, COL11A1, LACTB, RRP12, CTDSP2, PEG10, CYCS, SPRY1, DPT, LMOD2, HYCC2, L1CAM, PLXNA2, SFN, PLPP3, SAA2, RUVBL1, CDK5R1, ZWINT, CHAC2, SMAGP, ZFHX4, CCNA1, PCK2, FTHL17, UNC5C, MFSD2A, SRPX, SPON2, CTSF, MOGS, DAAM1, AEBP1, CYTL1, PTGIS, H1-8, ALPK2, CENPV, CDC6, HECW2, TRERF1, LAMA5, ADGRG3, UBE2Q1, ACVR2B, ADGRL4, INPP4B, ADAMTSL1, NID1, OSMR, TCTN1, MAU2, MT1X, CRPPA, PHKA1, HIVEP2, NAA38, WLS, LPIN1, CLU, CLIP1, CNGA2, NCALD, LRP8, ITGA3, TCP11L2, EYA2, THY1, DSP, SLC23A3, DST, CD302, CADM3, GNL3L, ITGA11, MCRS1, PIMREG, DNER, SRGAP1, RGS1, RAB19, SMAD6, TOM1, LRRC8B, PSPH, ICAM1, ALX4, ARRDC4, FAM133A, FANCE, DIO3, DCTN1, CABCOCO1, AKAP12, UNC93B1, TRAM2, CLYBL, PCDHGB2, ACKR2, WRAP53, POPDC3, STC2, SPARC, MCAM, CFAP263, THOP1, MRM1, ANTXR1, TMEM35A, PAWR, DIO2, PCOLCE2, PRSS12, PXDN, ATP2B1, MCCC2, RNF150, COL3A1, NEFL, RFC4, PLCXD1, COQ3, OGT, PES1, ABLIM3, CCDC198, SERPINB2, PGP, KRR1, SRPRA, NCAPH2, RIPK3, LASP1, TMEM178A, BMP8B, CST3, SLC25A12, CCN2, PELI1, NEURL4, CENPU, CDKN2C, CCDC146, MEIS2, TET1, TSPAN14, CD163, BAZ2B, ATP6V0E1, SCN5A, TNFRSF1A, NPR3, BORA, CD300C, HAP1, CACNA1E, FBLN7, C3, SMOC2, DPP9, GPC6, PLSCR4, EXOSC2, LTBP1, MUC5B, GPM6B, FRMD6, CXCL6, ANP32A, FABP4, CCDC102B, ZC3H12C, FLT1, IGIP, SMYD5, ME1, KRT19, PRKCA, G6PC3, CNIH3, COL6A2, PCYT2, TBX3, ANO3, TM4SF1, IL6, DDIAS, TMT1A, PROK2, CABLES1, LYPD6B, NIBAN1, PALM, ACRBP, PLAUR, BAG2, LRRC15, PGM2, HAS2, TMSB4X, NKD2, OGDH, SIRPA, XPO5, ECHDC2, MRM3, ZBTB16, GLI4, PSAT1, DNTTIP1, PHB2, NRCAM, RFC3, C5orf63, TRIM47, KCNK13, BMP2, GTSE1, MMP16, IL17RA, SYNPO, RASSF5, IL24, PTTG1, AFAP1, ACTC1, RRAGD, MEDAG, PRKD1, PPAT, LAYN, F2R, ICA1, PTX3, NATD1, SEMA3C, ID4, CLMP, FOS, DCN, HMOX2, MEST, F2RL1, BCL9L, APEX2, THAP3, FXR2, ECE1, ANK3, CAMKMT, KCTD10, LAMB2, GPRASP1, ABAT, PMEPA1, BCL2, YPEL3, FSTL3, MCM7, KIRREL1, DAW1, ZFP36L1, ARLN, GDF15, PRCC, BID, ECM2, BNC1, SEPTIN1, KLK10, ERI3, CEACAM3, NACC1, PEX13, SLC35F2, BOC, TNFSF4, EPHA4, INHBA, AREG, ZHX2, TM9SF4, PARP1, ADAM12, CCDC172, CLPTM1, NCOA7, EPGN, PTPN1, CCDC148, SV2A, COL4A6, SCAP, HS6ST2, NFKBIZ, ADRA2A, SMCO4, SLC4A7, MXRA7, GARIN5B, PBX1, S100A4, SLC20A1, NNMT, FOLH1, BICC1, JMJD4, AP1S1, MBOAT2, CNN1, TSPAN15, STIP1, SYNPO2, CHPF2, FUT9, HMGXB3, C1QTNF5, MARCHF3, THBS2, SLC1A7, RGS7, PKP4, MAN1A1, POLL, ADAM19, FSTL1, PNO1, ALDH4A1, NUMB, PEX5L, TIGAR, SRXN1, PODN, PHLDA2, TM4SF19, ACP5, B3GALT2, CORO2B, HDHD3, TOM1L2, GNL2, SP7, MRGPRG, NCF2, ABCA8, ITPR1, PLPPR4, NAGS, MAB21L1, LRP10, PDE1A, PTPRU, ALDH1A3, SUOX, GRM7, TRMT2B, TAS2R3, PPP1R9B, FSIP1, LMO7, SVEP1, ADRM1, RIMKLB, ARSH, PLEKHA8, GMPPB, GALNT5, NF1, UBIAD1, CHMP1A, SLC12A7, RGS16, ARHGEF12, VWA5A, DNASE2, SH3BP5, HIBADH, MME, METTL14, KIAA1217, C1S, PODNL1, FBXO40, PDGFRA, FAP, ESM1, BHMT2, OXTR, FKBP1B, LGR4, MN1, KDM3A, HRCT1, HMMR, LHX9, POLR3H, LETM2, PRRX2, MARCHF9, MUC1, VIT, COL5A1, POLD2, UTS2R, MVD, CCDC80, ITGBL1, TMEM214, PTPRB, PRM1, ITGA1, SOSTDC1, NOL6, PKD2, CPXM2, SAPCD2, NRIP1, PTGDS, CXCL5, NGF, BRINP2, INS-IGF2, DHRS3, SLC25A33, RAB30, TRIM7, FOXF1, PREP, IRX5, LMF1, TCOF1, ANAPC15, KMO, IGFBP7, SIM1, LITAF, ARL13A, PLBD1, CEBPD, PSMD1, RNF167, PPP2R1A, BRI3BP, GFRA1, MKX, PCDHA9, RBBP4, EIF5A, SIPA1L2, PSG3, XCL1, SELENOP, THUMPD2, WDR4, STMN1, ANO7, LYPLA1, SPINK4, NUFIP1, ODC1, DMRT1, KCNIP1, MSN, PDCD1LG2, PHF19, KRT73, TRIM16, C3AR1, HCFC1R1, PHYH, SYNGR1, COMP, CHCHD10, PSMC3IP, THBS1, SMIM29, SPATA17, S100A10, MIPOL1, XKR4, CALB1, CCDC83, PPARGC1A, ERMAP, CLEC1A, BMP4, RRAS2, INSIG1, PA2G4, CRACR2A, GDF5, TCF21, CCN3, MPP4, LOXL1, MATN2, DPYSL2, CCDC14, NAP1L5, C15orf61, SLC35D4, LRRC32, CIT, CCT5, APCDD1, MICAL1, NAALADL2, TPH2, C11orf71, ADRA1B, GTPBP1, TARBP1, ZNF396, PABPC1, ABCA5, SOX2, CANT1, BCAS1, SNTB1, DROSHA, LAS1L, GPR87, ADAMTS18, PKIG, DACT1, MYH6, TEX36, SH3PXD2B, ARHGDIB, DHCR24, UBE3D, RCAN1, SMAD3, PTPN13, RTL3, SCARA3, CHRNA5, MT1H, OCIAD2, GALNT12, SHKBP1, PLCL2, ACVR2A, NETO2, SMC1B, MORN5, NFIB, ACKR3, PSG5, LYPLA2, LCE2B, HEATR3, DNAH7, DEPDC5, HMGN3, CALD1, MAPK7, DCX, TKT, IRF3, ABHD2, MLF2, DHCR7, PNPLA2, XKR8, SAT2, CASP8, ELL2, KLF2, PAPPA, PKDCC, GPRC5A, C11orf96, STC1, SHISA6, TENM4, ABI3BP, RAI14, FSHR, ACHE, MSMO1, STMN4, PARP8, WDR12, APOOL, IRF2, FMO2, PEMT, EFEMP1, PDPR, TUBA3C, DORIP1, OASL, PBK, TOR1B, PACC1, TBX18, KRCC1, MASP1, MYL2, RANGAP1, FAM174C, PACSIN2, ZNF474, CMKLR2, MSTO1, SGO1, RFX8, SLC35D2, PLK1, NAPA, APLNR, AKR1C3, PLAC9, TTLL2, RASL11B, KCTD12, DKKL1, EVA1A, JMJD7, PFKFB3, SNRPD3, TIMM8A, CHD3, STYK1, CYB5R3, TRIM28, BLK, GABRE, SLC35F5, RSRC1, LMNB1, STOM, CLEC14A, YIPF2, PLAAT4, SNAP25, TCF7L1, SPNS3, WHRN, PI16, NCAPH, ALDH1A2, C19orf47, SACK1D, WDR55, PRRG2, ELN, TNIP1, PDZRN3, MCM8, ARHGDIA, APOD, KDM5B, USP5, SLC39A8, SCGB1D2, PDSS1, OMD, ADAMTS1, SLC25A4, HLA-DRB1, AK4, TEX30, KCNK15, RAB3IL1, H2AZ1, ANO9, NOC4L, ODAD1, LPAR1, CHCHD5, KRT6A, HORMAD1, ATG9A, DUSP23, IL17RC, ZNF483, KCTD20, NOP2, PRKCSH, CEMIP, DUSP6, AFF2, PDLIM7, LOXL2, POSTN, CDC25C, IQCF3, CDC20, TRIM14, TRAP1, TMT1B, POLE, WASF3, MACF1, MBNL2, WBP11, RBPMS, NASP, RCAN2, IL36R, RARB, ANKRD13A, EPG5, P4HA1, APCDD1L, ZDHHC9, TRHDE, FCSK, IDH1, ZNF425, SH2B3, ARX, DNM1, PAG1, STAC, PGAM5, TRABD2A, TCN2, DUSP5, HPGD, BEST4, WNT5A, CCND3, CAMK1D, TOMM40, ACTN2, NETO1, DKK1, SPATA6L, KCNJ8, OR52I1, NPC2, DKC1, EDIL3, RAVER2, UTRN, MRPS6, IER5L, LRRC43, OR5AK2, PLOD2, NLRP7, GLA, NRSN2, HMGA1, CCNJ, PEAK1, ST6GALNAC5, TIMM10B, ADORA2B, TRIL, ZNF441, FAM13B, PCSK4, HOMER2, JCHAIN, C4BPA, PCDHB10, POLR1B, DNAJC12, FBLN5, SCGB3A2, PTP4A3, DENND2D, CERCAM, MRPL12, RIN2, WNT9A, FANCD2, PTDSS1, LMLN, PXK, TRABD, OSBP2, ST3GAL6, GPAT3, FABP5, RABEP2, NME1, GAL, LAMA2, FCN3, COG5, NEDD9, GPAM, LRTM2, CCDC86, SLC6A7, MSRB3, DOK5, CRYAB, UCP1, GRK2, KLB, ARRDC3, VCAM1, TLL2, MRGPRF, GIMAP1, GREM2, FAM20A, RUNX1T1, DEPTOR, LIMA1, BCL3, DENND2B, PARVB, RGS2, FAM151B, RADX, NUPR1, NDNF, PER1, KLHDC9, GPAT2, RPGR, WDSUB1, IGF2BP1, GPR82, P2RX5, PML, NEK7, OLFML2A, GEM, PNP, SOX30, ZNF536, MOSPD3, RGS17, HAPLN1, MYH15, SEC11C, CENPI, RASGRP3, ARHGAP18, CCL26, DLC1, CFAP96, CDH18, FAM167A, ERBIN, CCNF, SGK1, ACD, ACOT7, PPARG, METRNL, LGALSL, LCE2A, AKT1, CCDC71, PHLDA1, LIX1L, HTR1D, EMX2, PRSS57, PKD1L3, IFITM1, POU5F1B, USP54, EDNRA, FITM2, BMP10, PIM1, PLD4, CNST, PLEKHG3, MTHFD1, CDC42EP3, ARID3C, ERRFI1, SH3BP1, PPP2R2C, VSTM4, ADAMTS4, MLKL, TOP3B, SHMT1, COL14A1, IGFBP3, FOXJ1, IMP4, CADM1, SCARB1, YPEL1, COL12A1, C8A, SMG7, CPLX1, RBKS, ZNF135, RAD51AP1, PXMP2, FNBP1, TAF3, ITM2B, ZNF350, NLGN1, ADM, DSE, MAPK3, FKBP5, EDC4, EPAS1, ENDOV, NMNAT2, TRMT6, SULF2, IRAG1, ANKRD34A, AGPAT5, MRPL4, PNPLA3, RTN2, PYGB, KLHDC4, FGF7, DIRAS2, RTL8B, MMP11, FGF13, CD36, SERPING1, SLC17A9, MGARP, PDE4C, AMPD3, CUX1, CLCN7, ANGPT1, H2BC9, OTUD6B, HROB, SLC48A1, APOL4, FOXS1, REN, FKBP8, EEF1A2, DNAAF5, ANGPTL2, DUSP4, MAD2L1, LRRD1, ADTRP, FLVCR2, PIWIL4, SLCO6A1, GDNF, RND3, PRR13, LECT2, NCKIPSD, NTF3, SERPINB8, CYP4F3, CAMK2N1, TAF4B, PRKG2, NR5A1, OXCT1, CD70, KRT71, GDAP1, H4C5, SERPINE2, RGS4, S100A16, PTGS1, CBLB, TAFA5, MLPH, SPINT2, BUB1, DENND1A, RPS6KA3, MFGE8, IL32, LAMC2, EPHA3, CNKSR3, CIZ1, NDC1, FMN2, GLTPD2, STEAP3, RBMS3, NUP188, CEMIP2, FAM229B, TRIP13, ADRA1D, LDLR, OR51V1, MT1M, DMPK, WDR43, HMCN1, RCOR3, SLC5A4, ADGRL3, COL8A1, NT5DC2, ARHGAP19, CD163L1, ZNF485, IDI1, UBALD2, NTSR1, FAXDC2, SLC6A15, GLRX5, DRAP1, GALE, SMAD9, FST, CTSC, PPP1R14A, ANAPC2, ABCD1, CTNNBIP1, ASPNAT, SOCS1, CDK2AP2, CMPK2, VSTM2L, FHL2, OR5A1, TBC1D2, SMAP2, POLRMT, EIF4A2, ITGB8, MAP3K20, KERA, NSDHL, KYNU, C1orf122, MBD3L1, GSN, APOC1, AMIGO2, KPNA6, EXOSC5, PLEKHG1, PLP2, CAPZB, TIPIN, SLC4A2, TUSC1, ANKRD29, EFEMP2, SIGMAR1, PINX1, POLA2, RDH10, NAV1, RNF217, ADD3, LRRC17, MYC, ZDHHC17, YY1AP1, TSPAN18, PGRMC2, STAMBPL1, CPQ, KXD1, UPP1, PIAS2, VEGFA, EXOC6, VCAN, SNRPD1, BZW2, PTHLH, OAS2, U2AF2, SERAC1, THRB, COL8A2, SPTBN5, CDCA4, PTGFR, CD82, MND1, NCOA6, C6orf132, TEF, MRPL32, CYP7B1, GCNT3, MMP19, NOLC1, TBC1D2B, FNDC3B, RAB38, TMEM97, STK31, RELA, OR1N1, GTF2H5, TMEM244, TMEM171, SLC2A3, ENO2, TCN1, PLEKHF1, EXT1, OR6X1, FZD6, TICRR, TIAM1, TOX, GPHRB, CYB561D2, SERTAD2, SLC25A19, ST8SIA5, DLAT, PRDM9, CTPS1, SDC2, PXYLP1, IFI30, TOMM34, RCE1, ISY1-RAB43, GRP, ABCG1, PHC2, CFAP47, AUP1, ANKRD35, ISG20, AP1B1, SHISA9, CLEC3B, LRRC41, NOL4, TOR4A, STAT1, DNAJC6, DSC1, MDH2, PDCL2, HMGCR, NR1D2, LDLRAD4, CFAP69, WEE1, C3orf52, PGPEP1L, EMP3, ZYG11A, PLBD2, BNIP3L, OR52E4, ALG12, COL6A1, PITPNM2, PMPCA, PLTP, CENPH, DCXR, RAB7A, KLF9, CALHM2, UCN2, NRG1, CEP85, EPX, FLVCR1, RPS26, PRKAR2B, KRTAP21-2, PCSK9, CSF2RB, NEURL1, ALG3, PRAP1, GLYR1, TNFRSF11B, FJX1, SLC43A2, MAMLD1, EVA1C, DRAM1, LRIG3, CAPN13, ST3GAL2, KATNBL1, VGF, TMEM268, TAF6, LRMDA, RAB8A, TNFRSF19, EMILIN2, MVK, FOXRED2, TMEM144, ORAI3, MOXD1, EDEM1, TMPRSS11F, GIPC2, PRR5-ARHGAP8, MT2A, XDH, ARHGAP26, PIEZO2, NTN4, MC4R, CDCA8, RET, SEL1L3, FABP3, ZNF385D, LPP, CDCP1, HMOX1, AGO1, DIRAS3, DDA1, IGF2BP2, SUGCT, SF3A2, AASS, CLEC2B, ITGB2, SRC, GLS, PCGF1, FGF2, LETM1, BRSK2, DPYD, ZMAT1, SETBP1, KRT18, CD24, DOCK4, FARSA, ZYX, ANGPTL4, TNFRSF21, THTPA, AOC2, DDIT3, CLDN11, ATP2A2, UPK2, FAM169A, RNASET2, EBP, AFF3, TGFBR1, CPPED1, VNN1, FBN1, DISP3, RAD54L, NPTX2, ACKR4, PPP4C, FAAP100, KCNK2, CTU2, TSPAN9, STK38, SQLE, PFDN5, HTR4, GLRB, SPOCK1, EHBP1, TLR1, SET, NIP7, DLL3, C1orf53, UBE2A, TNS1, STARD10, GNA15, ITGA6, ERVH48-1, H1-1, MOV10, C1QBP, ANK1, TPM1, SHISA5, TFB1M, L2HGDH, ISOC1, AUNIP, RDH5, PPARGC1B, TCAF1, NUDC, ADAMTS5
Column: 41598_2018_37291_MOESM2_ESM.xlsx-fibroblasts_vs_hiTSC-F-Unnamed_5
Caption: Supplemental Dataset

Paper: PMC6365514 (part 1 of 5)
